Paper: PMC6597236
Source: Rummagene, which extracts columns of genes from supplementary tables. Genes are given as human symbols even where the study used another organism, and not in the table's order.

Column: elife-45826.nxml--Target
Caption: but not limited to 24 of 31 testis- and cancer-associated antigens so far tested (**Table 1**)  Testis- and cancer- associated non-cytokine targets screened by LIPSSPAG8SPANXDTEX264CT45A3GAPDHSSPAG16PDILTGAGE1SPATA7GAGE7CAPNS1KCNIP2POMZP3MAGEA4RPL12MKNK2S100A7AMAGEA3MAGEB1MAGEB2MAGEA10LCN1FGF12HMGB1TSPY2MORN2CRYGDGNG4RSU1PAGE1PAGE2
Genes (31): CAPNS1 CRYGD CT45A3 FGF12 GAGE1 GAGE7 GAPDHS GNG4 HMGB1 KCNIP2 LCN1 MAGEA10 MAGEA3 MAGEA4 MAGEB1 MAGEB2 MKNK2 MORN2 PAGE1 PAGE2 PDILT POMZP3 RPL12 RSU1 S100A7A SPAG16 SPAG8 SPANXD SPATA7 TEX264 TSPY2
